Paper: PMC10839561
Source: Rummagene, which extracts columns of genes from supplementary tables. Genes are given as human symbols even where the study used another organism, and not in the table's order.

Column: mmc1.docx-1-Antibody
Genes (8): PRB3, SLC7A11, DHODH, YAP1, FTH1, GAPDH, GPX4, GPER1
